Paper: PMC10937446
Gene lists read by software from the paper's tables and supplementary files (Rummagene). Names were converted to human gene symbols, whatever the organism studied; row order is not kept.

Column: Table_2.docx-0-Gene
Genes (47): SLC3A2 FDFT1 VDAC2 HMOX1 DPP4 MT1G GCLM CS CRYAB RPL8 CARS1 NFE2L2 PCBP1 ATG5 GLS2 NCOA4 SAT1 HIF1A CISD1 GSS CD44 CHAC1 FANCD2 FTH1 BAP1 ABCA1 TF ALOX15 PCBP2 ACSL4 TFRC ATP5MC3 CP SLC40A1 SLC7A11 HSPB1 PTGS2 LPCAT3 ATG7 STEAP3 GPX4 VDAC3 HMGCR PRNP PNPLA2 EMC2 AKR1C1
